Gene lists read by software from the paper's tables and supplementary files (Rummagene). Names were converted to human gene symbols, whatever the organism studied; row order is not kept.

Genes (39): AP5Z1, RHBDD1, C1orf21, NCALD, CROCC, RAP1GAP2, TBC1D3B, D2HGDH, TPRG1, VPS53, AUTS2, ERCC1, TTC33, HBB, PMEPA1, FRMD4A, NPTN, FUBP1, AFF3, LINGO2, NBPF14, PTCH2, CDC42SE2, TMEM170B, NBPF1, PDE3B, NBPF12, ATF3, RIN3, GFOD1, GCA, CDC37, FSIP1, PRKCB, DOK6, RFX3, FBXL17, OLR1, EDA
Column: 12967_2021_3033_MOESM5_ESM.xlsx-novel_lncRNA_diferential_expre-gene_name
Caption: the differentially expressed lncRNAs, 79 lncRNAs were upregulated, 142 downregulated (Fig. 1G, Additional file **5**)  Additional file 5. SL_B vs H_B_lncRNA_differential_expression

Paper: PMC8380341
